Paper: PMC11586890
Gene lists read by software from the paper's tables and supplementary files (Rummagene). Names were converted to human gene symbols, whatever the organism studied; row order is not kept.

Column: LIV-44-3260-s001.xlsx-Table_S6-Unnamed_6
Genes (52): TP53INP2 ABCC2 TM6SF2 SERPINA1 PNPLA3 BLOC1S2 APOE DNMBP HPR STARD10 L3MBTL3 ABO HKDC1 PPARG PREX1 SAMM50 BPTF EFHD1 RECQL4 PCCB CDKL1 HLA-B SYN2 CROT MAFF ATXN2 FTO APOH GPT HNF1B PANX1 SKI TRIM39-RPP21 RREB1 PDE3A HSD17B13 SOX5 SLC2A4 APOL3 CD276 NLRP3 DLG5 LAMA5 PEX6 MAST3 ZNF827 HEPHL1 CHEK2 ITGA1 AKNA MARK3 ZDHHC18

Column: LIV-44-3260-s001.xlsx-Table_S7-Unnamed_6
Genes (53): PFKFB4 RCN3 COBLL1 FCGRT YWHAB RAB5C MACF1 ABCA6 TBC1D2B APPL2 CAPN3 MLLT10 SERPINA1 SLC39A8 ZCCHC2 CELSR2 BABAM2 F2R RBMS2 UBASH3B DOCK3 RFX8 LRPAP1 SH3GL1 MSANTD1 NLRP3 DCST2 R3HDM2 INSR JMJD1C PPARG HPN ADAR MLXIPL FCGR2A PDGFC ADAM15 SNX13 PEPD IQGAP2 BSN RIN3 MAP4K5 NOSIP PDE11A HYOU1 MUC22 TRIOBP CFH HGFAC SBF2 LINC02210-CRHR1 SERPINA6

Column: LIV-44-3260-s001.xlsx-Table_S10-Unnamed_6
Genes (107): ASAP3 ZNF827 POC1B COL4A1 SLCO1B3 MLIP BAG6 PKN3 POLR3A PNKD SPPL3 CHEK2 TRPM7 RORC PHLDB1 RBMS3 GPR39 MICAL3 MYO1B TRAF3 LRRC75B MLXIPL SNRPD3 PLPPR3 PKD1 TNFAIP2 INTS1 UBE2L3 SGSM1 BICC1 RREB1 DLG5 TENM4 CCDC97 HNF4G ADGRL2 PTTG1IP ITGA1 KLC1 CNOT4 P2RX4 GRAMD2A MUC1 CIT ALPK2 P2RX7 PIWIL3 EFNA5 BLTP3A HNF4A FRMD5 EPHA1 PKN2 DMTN CCDC171 EHF PPARG UPB1 CWF19L1 PHTF2 BAHCC1 TM4SF1 PTPN3 FUT1 NF1 ACADS CABP1 MAP3K7CL HGFAC BNIP5 FAF1 BABAM2 MARK3 HNF1B GGT1 MACROD2 DNMBP CD276 SMC4 AXIN1 CUX2 SYNJ2 OASL TENM2 EFHD1 L3MBTL3 CDC42BPB HNF1A ABCB11 LRRFIP2 TRPM3 MMP15 MAST3 ZHX3 A1CF PINX1 TNPO1 CABIN1 PTPN23 SPINT2 EXOC3L4 RORA DYNLL1 KALRN CYP2W1 MET RHOBTB2
